Source: Rummagene, which extracts columns of genes from supplementary tables. Genes are given as human symbols even where the study used another organism, and not in the table's order.

Genes (16): ARL2, ELMOD2, FUNDC1, IMMT, INF2, MSTO1, MTCH2, MTFP1, OMA1, OPA1, SIRT3, SIRT4, SIRT5, SLC25A46, STOML2, YME1L1
Column: fimmu-16-1520814.nxml-Table_1-Protein

Paper: PMC11973336
